Paper: PMC3917234
Source: Rummagene, which extracts columns of genes from supplementary tables. Genes are given as human symbols even where the study used another organism, and not in the table's order.

Column: parasite-21-3.nxml--Snail
Caption: and followed for 5–14 consecutive days, yielding a total of 137 cercarial emission profiles (**Table 1**)  Variation of the position of the cercarial emission peak for each individual snailG1G2G3G4G5G6G7G8G9G10G11G12G13G14Total
Genes (8): BAG6 C6orf47 CLIC1 GPANK1 MSH5 PPT2 PRB3 WHR1
